Source: Rummagene, which extracts columns of genes from supplementary tables. Genes are given as human symbols even where the study used another organism, and not in the table's order.

Genes (24): PRKACA, DERL1, PSMD11, ZNF146, CEP89, LAMA3, SLC30A6, STX1A, GRHL2, PPP2CA, KIAA1549, GPR22, CDC14A, P2RX1, PITPNA, PEX19, NFE2L1, SYNCRIP, CTNS, FAM114A2, SENP8, WEE1, SENP7, SLC35A4
Column: 6605310a.nxml--Unnamed_3
Caption: SLC35A4, NFE2L1, C5orf3, PEX19, P2RX1, CDC14A, SENP8, PSMD11, CTNS, DER1, PRKACA, LAMA3, and FLJ20160 (**Table 4**)  Details of the 28 genes contained in discriminating profileLOC158402WEE1PITPNAPPP2CAZNF146SENP7SLC35A4KIAA1549NFE2L1GPR22SYNCRIPC5orf3PEX19P2RX1SLC30A6CDC14AGRHL2SENP8PSMD11CTNSDERL1CCDC123PRKACALAMA3FLJ20160LOC340171STX1A

Paper: PMC2768465
